Source: Rummagene, which extracts columns of genes from supplementary tables. Genes are given as human symbols even where the study used another organism, and not in the table's order.

Genes (6): SLC25A15, EPG5, SLC37A4, HADHB, VPS13A, TCIRG1
Column: 41598_2018_23503_MOESM1_ESM.xls-P1-Gene
Caption: month and 10 years, with a mean age of 2.6 years (Tables 1 and **S1**)  Supplemental table S1

Genes (12): ZBTB24, NLRP12, STRA6, CHRNA1, C4B, CCBE1, COLEC11, TBX15, NPHS1, SH2D1A, DLL4, MYH14
Column: 41598_2018_23503_MOESM1_ESM.xls-P3-Gene
Caption: month and 10 years, with a mean age of 2.6 years (Tables 1 and **S1**)  Supplemental table S1

Genes (16): HSPG2, DPYD, CHMP1A, SLC25A22, AP4B1, ACAT2, ARHGAP31, ST3GAL5, PRODH, LAMA1, KIF4A, EPM2A, SIK1, PNKP, AUH, AMER1
Column: 41598_2018_23503_MOESM1_ESM.xls-P4-Gene
Caption: month and 10 years, with a mean age of 2.6 years (Tables 1 and **S1**)  Supplemental table S1

Genes (5): SCN5A, TTN, TRPV4, SLC6A8, NEB
Column: 41598_2018_23503_MOESM1_ESM.xls-P7-Gene
Caption: month and 10 years, with a mean age of 2.6 years (Tables 1 and **S1**)  Supplemental table S1

Genes (16): GALC, L2HGDH, MMAB, MYH14, TTN, PIGT, MYBPC3, CFTR, TYK2, HYDIN, LRBA, COG4, IFIH1, ATP8A2, TMEM165, MPC1
Column: 41598_2018_23503_MOESM1_ESM.xls-P8-Gene
Caption: month and 10 years, with a mean age of 2.6 years (Tables 1 and **S1**)  Supplemental table S1

Genes (15): PNPT1, SZT2, ANK3, KCNQ2, LAMA2, CC2D1A, KCNMA1, GK, KAT6A, TUBB4A, COL4A2, IGF1R, ARSA, CSF2RB, PNKD
Column: 41598_2018_23503_MOESM1_ESM.xls-P9-Gene
Caption: month and 10 years, with a mean age of 2.6 years (Tables 1 and **S1**)  Supplemental table S1

Genes (8): ASS1, SLC16A1, ENO3, BCS1L, DMD, ALMS1, AGL, AR
Column: 41598_2018_23503_MOESM1_ESM.xls-P12-Gene
Caption: month and 10 years, with a mean age of 2.6 years (Tables 1 and **S1**)  Supplemental table S1

Genes (8): JAG1, CBL, NSD1, KMT2A, FOXP1, FGFR3, TTN, L2HGDH
Column: 41598_2018_23503_MOESM1_ESM.xls-P14-Gene
Caption: month and 10 years, with a mean age of 2.6 years (Tables 1 and **S1**)  Supplemental table S1

Genes (16): DAG1, RYR1, EXOSC8, COL1A2, DYSF, DSE, TTN, SDHA, TMEM43, PYGM, DHTKD1, DMD, FUS, MAPT, IFIH1, PLEC
Column: 41598_2018_23503_MOESM1_ESM.xls-P15-Gene
Caption: month and 10 years, with a mean age of 2.6 years (Tables 1 and **S1**)  Supplemental table S1

Genes (9): CC2D2A, CDAN1, PEX5, ACAD9, SERAC1, SCN9A, RAI1, SLCO1B3, PCK2
Column: 41598_2018_23503_MOESM1_ESM.xls-P17-Gene
Caption: month and 10 years, with a mean age of 2.6 years (Tables 1 and **S1**)  Supplemental table S1

Genes (16): SRCAP, PHGDH, GFM1, ABCC8, NOD2, DLAT, INPP5E, DYNC1H1, LCT, SETD5, ELP1, KCNT1, RET, MTPAP, NF1, ACAD9
Column: 41598_2018_23503_MOESM1_ESM.xls-P19-Gene
Caption: month and 10 years, with a mean age of 2.6 years (Tables 1 and **S1**)  Supplemental table S1

Genes (11): HSPG2, TBX1, MMACHC, PYCR1, PCNT, FOXF1, TBC1D24, STRA6, POLE, SDHA, MYH3
Column: 41598_2018_23503_MOESM1_ESM.xls-P20-Gene
Caption: month and 10 years, with a mean age of 2.6 years (Tables 1 and **S1**)  Supplemental table S1

Genes (7): MFN2, FIG4, PLEC, RYR1, NEB, ACTA1, LMNA
Column: 41598_2018_23503_MOESM1_ESM.xls-P21-Gene
Caption: month and 10 years, with a mean age of 2.6 years (Tables 1 and **S1**)  Supplemental table S1

Genes (17): STT3B, SEMA3E, CHRNE, DARS2, ABCC6, HTRA1, PLG, MANBA, CD36, KIF1A, ANKRD26, AMT, IL12RB1, PLOD1, DMD, COL6A3, DST
Column: 41598_2018_23503_MOESM1_ESM.xls-P22-Gene
Caption: month and 10 years, with a mean age of 2.6 years (Tables 1 and **S1**)  Supplemental table S1

Genes (19): CD19, SZT2, CFTR, CCDC40, PRODH, LAMA2, NDUFS2, SLC13A5, GYS1, TGFB1, NDUFV1, DNAH11, MYH2, COX15, CACNA1A, CYP21A2, HYDIN, RYR1, G6PD
Column: 41598_2018_23503_MOESM1_ESM.xls-P23-Gene
Caption: month and 10 years, with a mean age of 2.6 years (Tables 1 and **S1**)  Supplemental table S1

Genes (9): UBA1, SYNE2, C4B, CD19, MUC5B, GLE1, ASAH1, HYDIN, DNAH5
Column: 41598_2018_23503_MOESM1_ESM.xls-P25-Gene
Caption: month and 10 years, with a mean age of 2.6 years (Tables 1 and **S1**)  Supplemental table S1

Genes (7): MAGEL2, TSC1, KCNC1, SLC35A2, NF1, SCN9A, MLYCD
Column: 41598_2018_23503_MOESM1_ESM.xls-P26-Gene
Caption: month and 10 years, with a mean age of 2.6 years (Tables 1 and **S1**)  Supplemental table S1

Genes (17): DMD, PCLO, CPLANE1, PAM16, ACADS, NBAS, KCNB1, VPS13A, TRNT1, PEX16, PFKM, RET, CEP290, ELAC2, CCDC78, ARSA, EDN3
Column: 41598_2018_23503_MOESM1_ESM.xls-P28-Gene
Caption: month and 10 years, with a mean age of 2.6 years (Tables 1 and **S1**)  Supplemental table S1

Genes (14): NECAP1, PLP1, RAG1, STAT3, NCF1, NDUFA11, STIM1, NCF2, RTTN, PNKP, ADGRV1, NOTCH3, CARD11, COL4A2
Column: 41598_2018_23503_MOESM1_ESM.xls-P30-Gene
Caption: month and 10 years, with a mean age of 2.6 years (Tables 1 and **S1**)  Supplemental table S1

Paper: PMC5980106
